Gene lists read by software from the paper's tables and supplementary files (Rummagene). Names were converted to human gene symbols, whatever the organism studied; row order is not kept.

Genes (15): APOE ATP1A3 CLU EPHA4 GRIA2 GRIN1 GRIN2B GRM5 ITGAM ITGB2 LRP1 RAC1 RPSA RTN4R SYNGAP1
Column: ALZ-21-e70882.nxml-TABLE_2-Unnamed_1; ALZ-21-e70882-s002.pdf-2-Gene; ALZ-21-e70882-s002.pdf-4-Gene

Genes (30): APOE ATP1A3 CACNA1A CALM1 CHRNA4 CLU EPHA4 EPHB2 FCGR2B FZD1 GRIA2 GRIN1 GRIN2B GRM5 HSPG2 ITGAM ITGB2 LDLR LRP1 PGRMC1 PICALM PRNP RAC1 RAMP1 RPSA RTN4R SHANK3 SYNGAP1 TLR2 TREM2
Column: ALZ-21-e70882-s002.pdf-0-Gene; ALZ-21-e70882-s002.pdf-0-RNA; ALZ-21-e70882-s002.pdf-8-Gene

Genes (21): ADRB2 AGER CALCR CALM2 CALM3 CHRNA7 CHRNB2 FPR1 FPR2 FZD5 INSR LILRB2 LRP2 MARCO MSR1 NGFR PILRB PRNP RAMP2 RAMP3 SCARB2
Column: ALZ-21-e70882-s002.pdf-1-NLGN1; ALZ-21-e70882-s002.pdf-1-ENSG00000169760

Genes (8): APOE ATP1A3 CLU GRIA2 ITGB2 LRP1 RAC1 SYNGAP1
Column: ALZ-21-e70882-s002.pdf-3-Gene; ALZ-21-e70882-s002.pdf-5-Gene

Genes (17): ADRB2 AGER CALM2 CALM3 CHRNA7 CHRNB2 FPR1 FZD5 INSR LILRB2 LRP2 MSR1 NGFR PILRB RAMP2 RAMP3 SCARB2
Column: ALZ-21-e70882-s002.pdf-9-NLGN1

Paper: PMC12603791
